Paper: PMC6434578
Source: Rummagene, which extracts columns of genes from supplementary tables. Genes are given as human symbols even where the study used another organism, and not in the table's order.

Column: ECE3-9-3470-s011.xlsx-Sample_INFO-Unnamed_3; ECE3-9-3470-s011.xlsx-Sample_INFO-Unnamed_5; ECE3-9-3470-s011.xlsx-Sample_INFO-Unnamed_6
Caption: duck, mallard, and their hybrid distributions in North America (Figure 1; Supporting Information Table **S1**)  Click here for additional data file
Genes (6): ATP5PF, F10, F2, F3, F5, F7

Column: ECE3-9-3470-s011.xlsx-Sample_INFO-Unnamed_4
Caption: duck, mallard, and their hybrid distributions in North America (Figure 1; Supporting Information Table **S1**)  Click here for additional data file
Genes (5): ATP5PF, F2, F3, F5, F7
